Gene lists read by software from the paper's tables and supplementary files (Rummagene). Names were converted to human gene symbols, whatever the organism studied; row order is not kept.

Genes (488): EVL YWHAB GNG2 CAMK4 CREM SPRY1 CD101 USP36 PFKFB3 MPC1 CYTIP LGALS1 CD69 SLC25A5 RGCC RBX1 MSH3 CDKN1A PRDX1 NICOL1 HMGN1 GPR171 GPI BHLHE40 PFN1 MAP3K8 ARHGAP18 CTSD LAMTOR5 DDAH2 COXFA4 ECH1 CD226 DAD1 BLOC1S1 GPR65 S100A6 CD9 ARHGDIB COX7A2 RAC2 OST4 ARL4C BRK1 PDIA6 UBE2D2 PTGER4 COMMD7 IFI27L2 NDUFB3 HCLS1 ARHGDIA THEMIS STK17A ZYX POLR2L MYH9 ATP5MC3 PRNP DDIT4 ABI3 ANAPC11 PTTG1 CASS4 ABRACL DYNLL1 NUDT14 RPS27L YIPF5 APOBEC3H ENO1 SOCS1 TSEN54 ROMO1 CLEC2B ZNF683 RHOA XCL2 TNFRSF1B PERP CDC42 ARF6 JUN SYTL2 RAB8B CD58 IDH2 CD38 LCP1 PPIA PPP1R18 CHCHD10 RBPJ RALY PPP1CB CNN2 GPR25 SSR4 AKIRIN2 PSMB3 PDE4A COX6B1 TENT5C PLP2 GALNT6 TALDO1 ATP5MG TAGLN2 B2M RBM3 PSMB9 CD55 MYL12B STAT4 TBCD CFL1 SEL1L3 TPI1 CLIC5 LPXN NCF4 ACAP1 BTG1 PYCARD DEF6 FASLG NBL1 POMP ENSA VDAC1 GPR35 PPDPF APBB1IP SLC7A5 TMEM14B PTMS YWHAZ FOSL2 SUB1 SRP14 CD3D COX5A PRDX5 RGS1 ATP6V0E1 NDUFA1 ATP5F1C DENND1B GZMA C12orf75 TNFAIP3 CKLF CSTB UBL5 SLA2 S100A10 SRSF2 ANXA6 GSTP1 PKM CD3G NFKBIZ NDUFS5 GABARAPL1 YWHAQ CD82 COX5B SLC16A3 CYBA SIT1 MDH2 GLIPR1 RORA TBCB RAB27A PAG1 DYNLT1 PPIB MYADM ARHGEF7 GPRIN3 TMEM50A PGAM1 TESC HNRNPK EML4 PTPN22 CTSW MSN IRF4 ATP5F1E SEPTIN11 H3-3A SUMO1 RASAL3 HSPA5 S100A4 COX6A1 CD52 PSMB2 YWHAE PSME1 CAPZA1 YPEL5 CD53 DSTN SLC27A2 CD63 ATP6V1F REL KLRC1 PDIA3 CRIP1 NDUFS6 SH2D2A ARRB2 TOMM5 TPM4 ATP10D RGS9 SRGAP3 MRPL41 ARPC3 HMOX2 FTH1 CELF2 IVNS1ABP IL32 GLIPR2 IQGAP1 RAN ADAM8 CIB1 ITGB7 DUSP5 MIF HCST DIAPH1 IL2RB EMB HNRNPF PARVG CLSTN3 SURF4 PSMA4 IFITM2 HMGB1 GLUL ATP1B1 SRI ITGA1 LCP2 POLR1E METTL9 ARPC4 CALCOCO2 IDS TOB1 BUB3 MAP4 PREX1 UQCRQ PSMA1 LAPTM5 PRKAR1A ACTG1 CALM3 MZT2A SEPTIN1 HNRNPUL1 GNAI2 APOBEC3G COX8A ARF5 P2RY10 CMTM3 PDE4D DAPK2 SEC61G SYTL3 CCL5 OXNAD1 UBE2L3 HLA-DRA GZMH TMEM14C ATP5PF CCL4 SERBP1 PSMB1 ID2 PSMA5 RHOC LAT ACP5 LDLRAD4 ACTR3 TMSB4X UBC IL2RG NOP10 COMMD8 RCAN3 AHNAK LY6E COTL1 ARPC2 TLN1 SDCBP TXN CTSA SUSD3 CALM2 ATP5MK PPA1 PSMA7 HSPA9 PHLDA1 ARL6IP5 NAMPT GAPDH ARPC5 ANXA11 UBE2N LRRFIP1 UQCRH TBC1D10C LDHA BZW1 NIBAN1 PSMA6 NEDD8 ATP5PB NR3C1 OASL MDH1 GRAP2 AKAP13 MYL12A OCIAD2 PRDX6 SNRPB ETF1 LEPROTL1 STOM SH3BGRL3 LSP1 CLIC3 TANK PDCD1 DUSP10 NDUFA12 PRF1 TRAPPC1 PBX4 PRELID1 CCR5 VIM ATP5F1B CPNE7 COPE PGK1 NDUFB2 DUSP4 ARHGAP9 PDCD4 UBE2D3 CD3E CXCR3 SMIM3 GNG5 RAB1B PDE4B TSPO TYMP HERPUD1 SNRPB2 DRAP1 LCK RGS10 CXCR6 FKBP11 CD96 G3BP2 SCUBE1 STK17B ISG15 VAMP8 ALOX5AP GSTK1 ARPC1B CD8B ITM2C CAP1 UBE2A REEP5 PELO GPR34 PSMB6 GUK1 ATP5MF LPIN1 FAM177A1 PPP1CA TMCO1 CAPG ANXA2 UQCR11 PSMB10 KLF6 RUNX3 COX7B ANXA1 CD8A ZFP36L2 ITGAE DHRS7 DBI THBS1 ZFP36 NDUFA6 TPM3 SEC61B COX6C RABAC1 PDCL3 CXCR4 ADA ACTN4 APOBEC3C ACOT7 SAMSN1 GYG1 ACTR2 WDR1 CAPZB HOPX SUMO2 HLA-DRB5 VASP CLIC1 S100A11 CORO1A SERF2 ATP6V0E2 GZMB HLA-A CCDC107 MICOS10 PSMD8 PSME2 SLC2A3 DOCK10 SRGN CD7 GALNT2 PARP8 MCL1 JMJD6 XCL1 SNRPG HLA-DRB1 CHCHD2 LGALS3 IL18RAP FKBP1A ANKRD28 CALR EZR DOCK5 CD99 NDUFA13 ATP1B3 ITM2B ACTB FERMT3 SCP2 ADAM19 RGL4 HNRNPA3 TMEM200A CD2 MYL6 AGTRAP BAK1 OSTF1 LAG3 ANXA5
Column: 41467_2026_76101_MOESM4_ESM.xlsx-signatures-Unnamed_21

Genes (190): IL6R CBLB SOCS3 DDIT4 PDCD1 TBC1D4 TNFRSF25 AHI1 ATOX1 RANBP1 MAL SYNGR2 CTLA4 PPM1M CORO1B TSPO CFLAR GBP5 CCDC167 KLRB1 SH2D2A CREM LAG3 CTSA ZBTB38 MAGEH1 ISCU CD247 PRDM1 IL21 CD7 TMEM167A SLA INPP4B TNFRSF1B PHTF2 SESN3 ANKRD12 RAB27A SNX6 NAP1L4 ENTPD1 HNRNPA3 ELMO1 RORA DNAJC15 THADA HNRNPLL RPS27L SEC11C NFKBIA PPIF GTF3C6 LIMA1 PEBP1 CD4 ICOS HAVCR2 RNF149 TRPS1 NICOL1 CDK6 EPSTI1 LRBA ARID5A GMFG HERPUD1 SDF4 PLPP5 LYST ADTRP VMP1 NDFIP1 EPC1 TNFRSF4 ATP2B4 ARID5B PDE4B JAK3 RGS1 ZMYM2 PTPN7 NFAT5 UBE2E3 MT2A BATF PKM ANXA7 SATB1 SELENOT ARL3 GADD45G LBH NR3C1 TENT5C PMVK IL6ST PIM2 DYNLL1 CMTM6 SIRPG SLAMF1 MSI2 SEC11A PTPN13 KIAA0319L PTPN2 RBPJ NAMPT FURIN UCP2 PELI1 CEMIP2 ZNF706 IKBKB MAF TYMP RABGAP1L CD82 DNPH1 PDE4D GLCCI1 TNFSF8 TNFRSF14 PBXIP1 GPX1 FBLN7 CD2 LTB IGFLR1 NMRK1 GPRIN3 SAT1 CD38 SOD1 SYT11 PBX4 FXYD5 STING1 NINJ1 SRGN CTSB NDUFV2 CACYBP DUSP4 GK NABP1 RHBDD2 CCL4 PRDX1 TNFAIP8 ICA1 TMEM50A CD40LG BIRC3 GBP2 RELB TNFRSF18 MICAL2 ETV6 SNX9 TPM4 TXK SPOCK2 RNF19A MTHFD2 BBLN NPDC1 CYTH1 MAT2B PHLDA1 EML4 HOXB2 AFTPH ORMDL3 RAP1A BHLHE40 HDAC7 GNG5 RAB11FIP1 PTMS LIMS1 CD59 NFKBIZ FABP5 ITGA4 CD28 TIMP1 AKAP13 GALM
Column: 41467_2026_76101_MOESM4_ESM.xlsx-signatures-Unnamed_22

Genes (49): DNAJB1 CLK1 DUSP1 AHSA1 MRPL18 RGS2 TNFSF14 KLF6 FKBP4 CCL3 GADD45B NEU1 ATF3 SERTAD1 CACYBP DEDD2 CITED2 BAG3 HSP90AA1 HSPD1 ZFAND2A IFNG FOS FOSB HSP90AB1 TUBA1A ANKRD37 CD69 HSPB1 DNAJB4 CDC42EP3 CHORDC1 MXD1 RHOB SERPINH1 HSPA8 HSPE1 DDIT3 BTG2 HSPA1B NR4A1 ABHD3 HSPA1A HSPH1 PPP1R15A JUN DNAJA1 TAGAP HSPA6
Column: 41467_2026_76101_MOESM4_ESM.xlsx-signatures-Unnamed_23

Genes (100): ZWINT NCAPH CENPW CDC6 CKAP2L DIAPH3 DTL KNL1 CENPU APOBEC3B FAM111B SKA3 H3C8 RAD54L H3C2 TYMS MCM10 MAD2L1 CENPE PHGDH SKA1 BIRC5 STMN1 RNASEH2A KIF15 MASTL CDK1 CDC20 CENPN MKI67 GINS2 RAD51AP1 GGH NCAPG2 BRCA2 MELK ASPM TROAP KIF11 KIF23 NCAPG TUBB SMC2 LIG1 AURKB DEPDC1B ORC6 CDT1 CDCA8 CLSPN ANLN CENPM ESCO2 KIFC1 CENPA UBE2T SGO1 ASF1B CENPH UBE2C TCF19 PCLAF CCNB2 TOP2A DHFR ATAD5 TIMELESS H1-3 PKMYT1 ARHGAP11A CDC45 H2AC17 CCNA2 PRC1 CDCA2 TK1 FANCI BUB1 CDKN3 NUF2 CDCA5 MYBL2 RRM2 UHRF1 CCDC34 TPX2 CKS1B GTSE1 NDC80 FOXM1 NRM H1-5 E2F1 CDCA3 ECT2 MCM2 KIF2C SHCBP1 DLGAP5 H2AC12
Column: 41467_2026_76101_MOESM4_ESM.xlsx-signatures-Unnamed_24

Genes (49): FBXO5 CKS1B RFC2 NME1 SAE1 FEN1 NUSAP1 ZWINT CENPF CENPW EZH2 TK1 CENPU UBE2C TYMS CCNA2 RRM2 MCM7 DNAJC9 HMGB2 CDK1 MKI67 PCNA MAD2L1 CLSPN GGH PCLAF DUT MCM5 DTYMK HLA-DRA STMN1 CCNB2 NUDT1 BIRC5 TUBA1B UBE2T TOP2A MCM3 CDKN3 SMC2 ASF1B CBX5 RAD51AP1 TUBB H4C3 TMEM106C CENPK DEK
Column: 41467_2026_76101_MOESM4_ESM.xlsx-signatures-Unnamed_25

Genes (268): ANKFY1 DYNLT1 IFIT3 ISG20 IFITM2 RIGI HLA-E OASL IFI35 XRN1 HERC5 BAZ1A HERC6 USP18 TRIM26 GBP5 SLFN5 ODF2L HSH2D STOM ECE1 PARP10 TRIM21 EIF2AK2 TBC1D1 PARP9 LPIN2 TNFSF10 TMEM109 NAPA CD164 LGALS9 HAPLN3 OGFR ITM2B FAR2 CNDP2 PNPT1 IFIT1 SUPT3H UBE2L6 MYD88 TC2N AIM2 RNF213 SHFL KPNB1 PPP2R5C BAG1 CLDND1 HLA-B USP15 CNP MYL12B SP140 PRKD2 ANXA1 GBP3 TRAFD1 TMEM123 WARS1 TAP2 ADAR APOL3 NLRC5 IRF2 IFITM3 STAT2 APOL6 CYB561 PSME2 ALOX5AP TMSB4X APOL2 PPP1CC CALCOCO2 CD69 PARP11 AZI2 TDRD7 LAMP3 PI4K2B DHX58 CD99 TRIM14 CHMP5 TRIM22 MX1 PARP12 SAMD9 PSMB8 HLA-C ZBP1 IFI44 MX2 ELF1 IRF1 RSAD2 TRIM56 IFITM1 FCHSD2 CAPN2 B2M SAT1 PLSCR1 OAS3 FBXO6 CMPK2 ETV7 GIMAP4 GTPBP1 CD38 EPSTI1 SCARB2 SYNE2 LY6E TRIM5 CCDC85B NEXN TRIM38 BCL2L14 FANCA SLFN12L LGALS3BP PARP8 MASTL OAS1 ERAP2 ANXA2R IRF9 IFIH1 ZFP36L2 BRCA2 TTC39B SP140L ARLN DTX3L S100A11 HM13 IFI6 MYL12A DRAP1 PSMB10 SAMHD1 ZCCHC2 EVL SPATS2L SMCHD1 PSMB9 PPM1K TYMP GPR155 TNFSF13B DDX60L RASGRP3 CHST12 UTRN IFI30 TAPBP IFI44L TMSB10 APOL1 ZSWIM5 IFIT2 GIMAP6 CASP10 GIMAP2 TGM1 EHD4 TRADD KCNA3 SLC38A5 TNK2 LAP3 XAF1 PSME1 GIMAP5 GPR180 GIMAP1 SHISA5 PLAAT4 NT5C3A IRF7 MLKL IFI27 MT2A GNG5 TNFAIP8 DEGS1 PML MICB CTSL WIPF1 SCML4 PLAT GPR65 TAP1 GIMAP7 CMTR1 ANK3 ARID5A GBP2 STK17A ENDOD1 HLA-A RTP4 HELZ2 PARP14 CD2AP GPBP1 JUN SCLT1 FKBP11 PALM2AKAP2 CXCR4 SAMD9L RNF149 IDH2 TRANK1 NUB1 TTC21A CD47 SETX PGAP1 TRIM34 HEXD BST2 TMEM140 NDC80 ZNFX1 STAT1 HELB NMI UNC93B1 CASP1 UBA7 GCH1 CLEC2B LGALS8 TARBP1 CCND3 ISG15 GSTK1 TRIM25 IFI16 GBP1 ADAM19 PHF11 RBCK1 PLAC8 ERN1 TXNIP SNX6 IFIT5 DAPP1 N4BP1 DDX60 CTSS GSDMD OAS2 SP110 C1GALT1 ZNF107 MOV10 ZC3HAV1 GBP4 CD48 SP100
Column: 41467_2026_76101_MOESM4_ESM.xlsx-signatures-Unnamed_26

Genes (20): TLR3 OASL TENT5C NAMPT IFITM3 IFIH1 IFI6 ADAR IFI44L APOBEC3G IFITM2 ISG15 MX1 RTP4 TREX1 LY6E IL15 IRF1 RIGI MCOLN2
Column: 41467_2026_76101_MOESM4_ESM.xlsx-signatures-Unnamed_27

Genes (38): CST7 IL1R2 PRF1 LAYN TNFRSF9 CXCR6 LAIR2 GCNT1 PDIA6 TXN BST2 APOBEC3C ICOS MAP2K3 IL21R PARK7 ZBTB32 DUSP4 SDC4 SLC25A3 CD177 CCR8 SERPINB9 HSPB1 PTTG1 SYNGR2 DNPH1 HSPA5 CCND2 PSMC3 LGALS1 APOBEC3G TNFRSF4 TNFRSF18 EBI3 CRADD ENTPD1 BCL2L1
Column: 41467_2026_76101_MOESM4_ESM.xlsx-signatures-Unnamed_28

Genes (828): PFN1 PHF11 TAP1 BCL3 HSPA4 RAC2 MORC4 TF RAD50 NABP1 COA5 TIPARP OVCA2 PRPF18 ID2 NPIPB11 FOS HMGCL PDE4B NBPF19 CARS2 PCSK7 PTMA ST13 RNF8 LSM4 TAGAP SAMHD1 PSMC1 NDUFAF3 SHKBP1 GLYATL1 SEC13 EIF2S3 TXNIP FAM241A LIMS2 TTI2 RBM33 VCPIP1 NEMF GAPDH TOB2 CEACAM4 BTN3A2 PLEKHG2 BCL11B AUTS2 ELOA TAF12 EXOSC1 IKZF3 CFL1 EGR1 KPNA2 STK39 TCF7L1 MIDEAS FKBP8 GLG1 OR4F17 GADD45A FSIP2 UBTF EEF2 SF1 LEF1 ADH5 FAM32A PSMD2 RNF181 APOBEC3G TXNDC11 OCLN ARHGAP35 IL2RG PFDN1 MAP3K2 SNRPA1 SELPLG MT1X CYTH1 SNW1 NIPAL2 ACADVL SNRPD3 NOG RBM39 HDLBP FAAH2 LAIR2 STAT1 IKBKB FKBP2 C17orf75 RAB1B IL6ST ARHGAP10 MAF RSL1D1 FAM53B SOCS3 KIAA1328 UBE2D4 LITAF STMND1 ANKRD36 RNF19A ADAR NADSYN1 TMSB4X FAM174C LIMS3 CSK RCAN3 OR1A1 SOD2 INTU PDE3B TBK1 MAPK10 LNPEP ITGB7 ADAM32 RBM26 EIF4H PNISR THAP5 CATIP IL21 C2CD3 TTN MLLT3 PTPRC CACNA1D CATSPER2 HSPA1B DUSP4 APOBEC3D PPM1M SINHCAF PTGR3 NR2F1 CTBS PDE4DIP CAPZA1 IRAK4 MT-ND4 C19orf25 MX2 DDIT4 SKIL CDIN1 FANCD2 ST6GAL1 EIF4E2 DDX24 PRP4K CCNL2 SMDT1 TWF2 TIPE1 COQ5 PPP1R16B LSM1 CSRNP1 ARHGEF3 HDAC3 RASSF2 IL32 TTC39C RNF139 FAM110A RNF166 RC3H1 PHIP BLOC1S6 CEP43 BICC1 GAK CHMP7 SCN2A RIC1 XRN1 CNOT7 GAB3 DPH3 TCF7 THYN1 WWP1 CA5B DTNBP1 AIM2 RUBCN CNTRL PTPRCAP RBM3 PHF20L1 USP22 TM9SF3 PHF3 SSU72 HMGB2 SLC25A30 MYO10 TXNRD2 CCDC50 TIE1 POLH AVL9 USP34 CCT8 SDC3 SMC5 SUGT1 HSP90B1 FUBP1 SPINT2 HMGA1 TNFSF13B PTPN13 SMIM19 SLC35F2 PCF11 SF3A1 ANKRD36C PMVK ELK3 ADIPOR1 ZNF33B ATP5F1E KCTD21 PEDS1 GABPB2 SOX11 HNRNPDL SAT1 HSPA8 GSTK1 WSB2 PPM1G NIPAL3 ACTB INSIG1 ITSN2 PRRG3 PPP1R7 REST TTLL3 PIM2 DNAJC10 HAPSTR1 LAMTOR2 ARHGAP25 ASB3 RBM7 PELI1 STK4 RASA2 BORCS7 FTL MIPOL1 SSBP4 TOX2 LSM8 H2AZ2 SORL1 UBB PSMD13 GMFB ST8SIA4 OXA1L TYMP XXYLT1 ZKSCAN5 ARHGDIA YWHAZ VPS13A OGT GSDMB PCSK5 KPNA5 MESD IRF4 LUC7L2 ASH1L TMSB10 CAMK4 LARS1 SEC62 RNASEH2B COTL1 CAST AP1AR SPATA4 BACH2 IL10RA KPNA6 CNOT2 BRWD1 CCDC66 PLXDC1 SSR1 TASOR SLC17A5 GCNT4 POLR3A ST7L CUTA CEP250 CLEC7A DDX59 SRGAP1 DNPH1 SYNJ2BP RIPOR2 RAB18 SERINC3 MRPL14 CCND3 TPST2 ANTXR2 MGAT5 LRRC75A SMARCA5 RO60 MT-ATP8 PPM1B PUF60 CCNDBP1 PKP2 RPA3 FEZ1 INTS6 SPDYE5 ARF5 WDR48 LRCH4 PIAS1 SP110 THNSL2 NFKBIA SRSF2 CARHSP1 SFI1 ADAM17 COX17 FUS SYT11 KLF3 EIF3L SLFN13 FAM133B HYAL4 ATXN2L SNX27 OR14J1 RNF167 FNBP4 IL1RAP SLC2A4 EXOC1 PSMB7 MSH5 N4BP1 DZIP3 COA3 ZNF831 MAP4K4 ATP1B3 DNMT1 CASK NADK TMEM123 SERPINB9 TNFSF8 TAGLN2 ZNF397 GRPEL1 LONP2 HNRNPH2 MAP3K8 PTPRM VPS35 BRD3 SNX14 PNKP PFKFB3 SRGN TRIB1 ZNF445 SPNS1 IL10RB PHF21A AKAP13 SSH2 MGAT4A SCYL3 COX4I1 ZYX SRA1 PPM1F WAPL RAPGEF1 WDR41 ZBTB20 CLCC1 GIMAP7 PAPOLA NBPF9 CNOT6L NSD3 PLEKHA1 NPTN TNFRSF4 THUMPD1 CD3D WASF2 DEK ZMPSTE24 SH3TC1 ARFIP1 RPAIN COA4 WDR43 LDLRAD4 FADS3 CDHR4 TPRG1L OXNAD1 DUSP1 UBC ATG10 SH2D2A AGPAT5 MLEC MXD4 CEP128 NAMPT CRBN RAB7A DERL1 TIGD1 ZRANB2 WARS1 MT-CYB SNRPC TBC1D8B NOP53 MTO1 SPTBN1 GPM6A CDC42SE1 HIGD1A FIBP TRIM22 MRPL10 NBPF14 AAR2 GPBP1L1 SPDYE2B ARPC2 HS3ST3B1 POTEI NDUFS6 RPAP2 PTPN4 MT-ND5 ATP6V1G1 SNRNP70 DNAJC7 STK38 HSD17B10 PKN1 PTGR2 ATM CPNE3 DPP7 CORO1B HGS BATF ARIH1 MDM4 COPS5 SBNO2 ZNF333 BLOC1S1 YWHAH ZNF444 BEAN1 GCHFR KLHL30 PAN3 GTF2B KAT7 EPSTI1 CAMTA1 FMN2 KMT2E NRDE2 ARPC1B PRELP CFAP251 JPT1 ABCG1 SLC25A46 GSTO1 RSL24D1 ZFP36L2 WDR74 RCN2 SEC31A SIRT7 CLDND1 PVRIG SVIP DHRS3 PER1 CD69 SPDYE16 AHI1 EYA1 VCP SMCHD1 RTKN2 BST2 SYNPO S1PR1 DUSP6 TUBA1B TRIM56 DOCK10 SOX4 OLA1 SLAMF1 CTTN NFATC1 HDIP1 ARHGDIB TP53RK TMEM45A BTBD9 MRPL28 DAP3 IL7R MRPS14 MAP1LC3B2 CCDC144A GTF3A DMC1 STXBP2 FXR1 ACTG1 TTC6 TXK PDE6D DMKN YPEL5 MACC1 SLC30A7 NDUFA9 NUP210 POLR2J3 ZNG1E OTUD5 NDUFS1 ITGA6 BRCC3 MLF2 TSTD1 HSD17B12 PIK3CD PDE7B DUSP5 RANBP3 PPIG TMEM68 CHMP1A H1-3 LDHB PCBP3 ZFAND2B PTGER4 HAVCR2 CCDC122 FRMD4B EVL NMNAT3 THOC2 VPS26A FGF23 KAT6A DGKZ MT-ND6 ZNF354B SPG7 C1orf56 CCNB1IP1 C2orf68 IL10 OR2AT4 SHOX TMEM263 EMB NTPCR ITPA MAGOH C1QBP SLC13A5 NEUROD2 CASP14 TMEM70 MIDN SEC23A PPARA PFDN4 LEPROTL1 PSMB9 ZC2HC1A SMARCB1 OR1I1 TTC3 MYL6 MT-ND3 TAPBP NARS1 PCDHGA10 ARID3A STARD7 CASP2 EFCAB3 EPHB4 TMEM107 EVI5 ETV6 HBS1L LAG3 ERO1A UQCC2 CD48 POLR2E DEF6 PARP14 TTC19 KXD1 SP100 UBXN1 GCC2 THEMIS SBNO1 WBP11 CD38 ADAMTSL3 EEIG1 CLN5 SBDS MOB3A NDUFB10 VPS13C MTIF3 CFAP97 BIRC3 PTTG1 ITM2A CD47 CD46 PCM1 TSPAN5 NUP85 PPP6R1 PNN BOLA2 VCF1 RGS1 SRGAP2 PFDN5 CCDC88A SELL SEPTIN9 PPP2R5C CTBP1 IMP4 TXNDC17 BCL7C UBA6 ANKRD55 CCDC82 ZNRF1 KMT5B PHC3 LASP1NB CFAP20 KCTD1 EPB41 HIVEP3 ZNF493 PRPF38A B3GNT5 PPP3CA TALDO1 ZMAT2 FOXP1 PDE4D CD58 ZNF101 CEP126 SARAF PTBP1 FMNL3 PSMF1 BCL6 CCR7 YIF1A CD7 ASTN2 AP1S2 PPP1R10 NPDC1 HINT2 RALGDS CD2AP EIF3F EBNA1BP2 ABHD17A ZNF638 MRPS18C SUPT16H TENM1 CDKL2 CAPNS1 SAP30BP TMEM259 SF3B4 RAB11B NDUFA10 RGCC IL2RA VDAC1 U2SURP RABIF GATA3 PCNP CACNA1A ZNF790 SNX20 RHEB SMC1A HIF3A NDUFC2-KCTD14 IL2RB SRSF6 SURF4 ZBTB25 ORAI2 C22orf39 H1-2 NUSAP1 STRN3 MPHOSPH8 RTTN ICOS ORC4 RICTOR RHOG CH25H AGO2 LUC7L3 CD2 SCAF11 SENP5 SLC33A1 USP15 PDCD1 DUT MT-ND2 METTL5 DPH5 F2R ANXA5 NSD2 DCAF6 POR EMP2 ATP6V1C1 TRPM7 TRAF3IP3 RASSF3 IKBKG PSMD14 VAMP2 CNNM2 SHH MED31 SLC20A1 KYNU ETNK1 ARRDC3 NRIP2 SQOR UBE2N UBE2B SMARCAD1 FURIN MCTP1 TOR1A SHISA9 BRD9 TLE5 UQCR11 CCDC117 RSF1 ZDHHC13 MPHOSPH6 ZNF649 MBD3 ATP13A3 CCDC137 DNAJC15 SIT1 TMEM205 ETF1 ZNF302 UBA2 ASH2L PDCL3 DAAM1 NOPCHAP1 ITGA2B
Column: 41467_2026_76101_MOESM4_ESM.xlsx-signatures-Unnamed_31

Genes (224): GPR82 RGS1 CD247 CD200 PSMA2 CASP2 CRTAM ZNF333 ARPC3 LDHB ZPR1 SH3BGRL3 PMAIP1 PTPN1 TSC22D3 IL21 DCBLD2 JUNB IFT122 MPHOSPH9 HNF4A MAGOH MOGAT3 FRK RUNDC3A GPR183 CCNH TOGARAM1 HNRNPH2 AP2S1 CCDC92 PRF1 PEX26 TRPV1 SETD7 SMG9 CSTB CDK12 ID2 S1PR3 IL1R1 YPEL5 BTBD9 SEC22B RBM7 HOXB13 UFL1 UBA52 HDAC6 KCNJ6 PPP2R5C DPM3 HSD17B10 IL1R2 FOS VAV3 ZNF419 ECE1 PRKG2 RASA1 SLA MRS2 GHR BTG1 TASL KLF6 CREM GNPTG SDAD1 KCNE4 DUSP28 GOLGA2 THYN1 TRIM58 NCF4 CFAP92 PEAK1 CD44 UBC TAPBP TMC4 SBK1 TNNT2 PBX4 PIM2 JUN UCP2 CBX7 DAXX MBNL1 ARHGAP1 COG8 NDUFB2 RFC2 ROMO1 UPF3A EIF1 NKAP ZNF280B FYB1 KPNA4 ADD1 RECK DDX3Y STON1 HSPH1 IRF1 PIK3CB B4GALT1 TREML2 COMMD10 RNF121 HINT1 SGCE ITFG2 MT-CO2 SPPL2B ARF6 GLG1 ZFP36 NDRG2 CST7 SERF2 SERINC5 CD3G DNASE1 KCNMB1 ZNF331 PTPRE GABRA2 RNF19A CLEC2D SPAG4 UPK3BL1 SURF1 SLC25A34 SERPINB10 IER5 SH2D1A EXOSC5 ARHGAP12 PFN1 ZC3H12D ZNF18 H3-3A PTEN NR4A2 LST1 PFKFB3 GDPD4 FBN1 ACKR2 IFT88 RMDN1 THOC7 HNRNPU NAMPT PSMB1 RTKN2 TSPYL2 UBB RNF144A PER1 DGKH NBEAL2 UMPS NOG ITM2A DUSP1 RAB40B CLK1 NLRC5 SLC2A3 PODNL1 TNFAIP3 MGP FAAH2 MICALL1 GPALPP1 SRSF7 RGS22 TMEM106B PKNOX1 SNRPG ST13 PKM SOD1 TRAPPC1 IFI44L ELL2 PKD1L2 WDR45 PTGER4 CCDC170 SRRM4 SLC9A7 IL17RC BCL6 RBM23 RAB3GAP1 MCTP2 FNIP2 EMC1 PPP1R15A IDS TNR NDUFS5 KMT5B SEC62 PLCL1 CD69 VRK2 DNAJB1 CXCR4 JUND AGO3 NLRP1 CASK RERG ARHGAP25 KCTD19 TIMM13 CLCC1 WDR48
Column: 41467_2026_76101_MOESM4_ESM.xlsx-signatures-Unnamed_32

Genes (99): CLECL1 HLA-DRB1 TOX2 BAG3 TIAM1 ARMH1 LANCL2 LPL LMCD1 APP HLA-DMB DNAJB4 SEMA4A ZFAND2A BLVRA ANKRD10 HIPK2 PON2 INPP5F CDKN2C HSPA1B SIT1 PRRG4 LHFPL6 CD200 PIKFYVE HLA-DRA ICAM1 GADD45G NMB CCDC6 XCL2 VCAM1 BMERB1 MS4A6A AIF1 FXYD2 CD80 MDFIC CORO1B FAM3C MAL CMC1 DRAM1 CAV1 HLA-DPB1 RGS2 CD82 RASSF4 SERPINH1 FABP5 NR4A2 HSPD1 XCL1 DNAJB1 GGT1 CHN1 SLK TOX ELAPOR1 HSPA1A MAGEH1 HSPH1 CCL4L2 TSHZ2 GEM MYL6B HLA-DPA1 CD70 ETV1 HSPB1 INPP1 MRPL18 SESN3 CCDC141 GNG4 DEDD2 TNFSF4 BCAT1 NINJ2 BEX3 GRAMD1A FAAH2 GK AFAP1L2 DNAJA1 HSPE1 PMCH HLA-DQA1 HLA-DMA CD74 HSPA6 ATF3 ENC1 FXYD6 CRTAM BTN2A2 CXCL13 PHF6
Column: 41467_2026_76101_MOESM4_ESM.xlsx-signatures-Unnamed_33

Genes (222): TMEM243 DENND2D UQCRC2 IRF2BP2 SPINT2 SOD1 PVALB FKBP5 MYCBP2 EIF3L EIF4B ELMO1 CIRBP UBE2E3 SYPL1 TOX THADA HMGN1 CRTAP PEBP1 GYPC ADSL SLC25A46 ANP32B SINHCAF CTSB RGS10 LIMD2 ID3 PTPN13 EPC1 PRDX1 IL16 TSHZ2 SPCS1 IFNAR2 SOCS1 ARID5B ZAP70 SELENOW MAGEH1 CHMP7 NUCB2 BATF TIAM1 EEF1G SFI1 CTLA4 ST13 SEPTIN6 IGFBP4 CD59 SAT1 DGKA CCDC50 NFATC1 CXCL13 IFITM1 HINT1 ZNRF1 ACTN1 SRGN TOM1 TNFRSF4 LY96 TLK1 ITM2A ITK FCMR IL6R ATP5IF1 SESN1 IL6ST CD37 PASK RNF19A TCF7 ISCU LAT SLC9A9 SH3TC1 P2RY8 CD28 LTB CD82 SH3KBP1 TC2N SPOCK2 UCP2 DARS1 TNIK PIP4P2 ZNF706 PRDX2 CUTA TBC1D4 ICA1 PIM2 COTL1 INSIG1 AHI1 NDFIP1 PDCD1 PSIP1 CORO1B IL21 PTPN11 NUP58 NR3C1 GLRX CXCR5 TOX2 MEAF6 MCUB PPP1CC SMCO4 TNFAIP8 DHRS7 DDIT4 ANXA7 MSL3 ORMDL3 BBLN LTA IRAG2 FAM110A GNG5 CCND3 CD200 SFXN1 CARHSP1 NFKBIA CEMIP2 ZMYM2 HPCAL1 CXCR4 PPM1M ITGB2 ST8SIA1 H2AZ1 CD5 FAAH2 RILPL2 TSPAN5 ADD3 CD79B POU2AF1 DDX5 PITHD1 RAB27A LIMS2 PGLS CD84 CYTH1 RPS4Y1 VOPP1 PHACTR2 ISG20 CNIH1 IKBKE EIF3F ARMH1 LIMS1 CD4 GNG4 INPP4B BTLA SH2D1A ST6GAL1 ETV6 TMEM70 SEMA4D FXYD5 ATM CMTM7 RPL7 YWHAQ CD79A SESN3 RPIA MYL6B TMEM123 LBH HDIP1 PKM ADI1 TRIB2 COA1 HIF1A SLC25A3 KIAA0319L FBLN7 ARID5A GK PIK3IP1 KSR2 RAP1A CD40LG GPX1 NDUFB2 TESPA1 FABP5 SKP1 CHI3L2 CD27 C12orf57 FYB1 MAF PARP1 IKZF3 PTPN2 DUSP6 SMDT1 CTSA TIGIT TNFSF8 ICOS IFRD1 GLCCI1 RNASET2 MSI2 SEC11A
Column: 41467_2026_76101_MOESM4_ESM.xlsx-signatures-Unnamed_34

Genes (45): DRC2 CHN1 MCAM SOCS2 GUCD1 BATF PRDM1 AK4 CD101 HLF TXLNA SRGAP3 PTPN13 KLRB1 RNF144B LSMEM1 NTRK2 RUNX2 TRIM45 TOB1 CCL20 RANBP9 HIPK2 ZNRF1 NEDD4L RORC CTSH ZNF395 CERK MAST4 TTC39C TMEM273 RAB11FIP5 TWIST1 CCR6 SOX4 AHRR NR1D1 ARSB RNF25 IL22 ADAM12 ITGAE BCAS1 CEP112
Column: 41467_2026_76101_MOESM4_ESM.xlsx-signatures-Unnamed_35

Genes (104): SCUBE1 DSE ETV1 ZBED2 TMEM200A SPINK2 GZMB ELOVL6 TMIGD2 EGR2 FASLG SAP30 IKZF3 JAG2 AOAH KIF13B SMIM3 PHLDA1 RAPGEF5 RBPJ SEPTIN11 KCNK5 DOCK5 TP53I11 GFI1 CYP4F22 ITGAE CRIM1 PLXDC1 ITGA1 CPNE7 CH25H CLU CA10 RCAN2 IFIT3 IL17RD PTGDR TIAM2 TOX2 BCAR3 ARHGAP18 HPR ATP10D MEIS3 LUZP1 SCRG1 PLIN2 CCL4 MYO1B GFOD1 VLDLR RGS1 IL13 SRGAP3 PELO IL10 IL17F GADD45G CA7 MYO7A DUSP6 NEK10 PPARG RGS9 GZMA KRT81 CXCL13 MS4A1 GOLIM4 MSC CD101 IL12RB2 RYR2 COLGALT2 CRTAM KCNA6 CD40LG IL21 GLIS1 CA2 CEBPD GPR27 OASL FAM167A IFIT2 SNTB2 CCL20 SLF1 CXCR6 MVB12B CDHR1 SLC38A4 XCL1 FSD1 DAPK2 IL23R F2R IL2 IFNGR1 XCL2 SLC7A5 IFNG JAML
Column: 41467_2026_76101_MOESM4_ESM.xlsx-signatures-Unnamed_36

Genes (302): MCOLN2 CPSF2 EGR1 ZNF280C PPP3R1 INPP5F RAC1 SYNE3 WNK1 MARK2 ATP8B4 ATF3 SKI CXCR6 STX3 PCNX1 EXOC8 VMA21 RBPJ OGFRL1 ZNF10 PITPNA NCF4 DEGS1 MDFIC TRA2B CEP350 ZNF100 XCL1 GPM6A UBR4 ICAM1 NPIPB4 CD226 ATL2 ARHGAP35 RCOR1 PDS5A LARP1 CLU TMPRSS3 MED14 CARS2 UAP1L1 ATP2B1 LRRC37A3 HNRNPD PHF14 BBS5 RFLNB LSR GOLGA8B ORMDL2 COTL1 GPR25 AHI1 MXD4 XPR1 MAP4 ZNF43 MBOAT2 NKTR CDK6 SPC25 RGS1 GPR155 SQLE SLF1 ZNF683 TMED5 HIF1A LDB1 TGFB1 LDLRAD4 TTN ITM2C MAT2A DOK6 TADA2B CLNK OPHN1 ITGA1 HAUS2 MELK PRKDC EHBP1L1 PDCD1 MTX3 RNF44 ATP1B1 ZFYVE28 MXRA7 TMEM212 PCBP1 KLRC1 CCR6 CD96 KPNA4 KLF13 METTL21A PPIL4 OTUD5 ARHGAP11A FMNL3 STT3B RAPGEF6 VDAC1 PIGL HOPX GNAI2 ADCY3 GDAP2 NR2C2 DENND1B ZNRF1 EPAS1 DENND1A ARID1A TRAF3IP2 INPP4A KRT86 BCLAF3 PARD6G SH3GLB2 SACS PTPRJ RBMS1 CEP97 LAG3 CLDN11 ZDHHC11 PPP1R15B PI4KA PLXDC1 SLC1A5 KIF21B IL4R RALGAPB ETV1 IFNG HIPK1 ULK2 CPNE7 CXCR3 RETREG1 ACSL4 SHOX MCF2L2 MYADM MAPKAPK2 CCL28 OXNAD1 AHR BTBD7 KLHL5 PGK1 TASOR KIF11 MCM3AP POLH XYLT1 TNF PLEKHO1 HUWE1 IL12RB2 LRP1 ICOS CHN1 TGFBR1 NCOA7 RFX7 RPL5 TRIM24 CASS4 MAP2K4 TUBA1C ADAM19 MTMR9 PHLDA1 DOCK5 MYO7A DNAAF9 SKIL CAPG CYP51A1 YBX3 RASA1 DDX60 SMIM3 KIF5C B4GALT5 SOS1 TYMP SLC27A2 SNTB2 SRSF2 ITGAE LDHA TESK1 SFPQ UBE2S KLHL6 PGLYRP2 KIAA0825 CREM TNFSF14 CTLA4 EEIG2 DAPK2 FRMD4B PTAR1 PDE7A VPS13C ABCC9 PAG1 HERC1 SLC35D2 IVNS1ABP NPIPB5 PDE4A CTDNEP1 SPATS2L AGAP2 EZH2 PERP TMIGD2 DOCK10 HASPIN IRF4 KLHL2 C1QTNF6 NIBAN1 MALT1 SLC38A2 ELOVL5 DST ARFGEF2 VIM NR3C1 PREX1 ATP10D AGO2 SPRY1 MYO9B SEL1L3 CBFB JMY DUSP4 NASP KMT2D PTMS PLP2 SLC7A5 AFAP1L2 PRAF2 RESF1 RAB21 ECT2 ESYT2 SRGAP3 PELO ANKRD28 GNB1 ASCC3 TM9SF3 EEIG1 CDKN1B PCNX3 PDE4D DPP4 SLAMF1 EXOC6 ZNF48 TMEM200A CKS2 TNFRSF10A SMURF2 JAML CISH LGALS3 WRNIP1 ATF4 H2BC12 KCNC4 KIAA0513 LZTS1 GOLIM4 ANGPT2 SARDH TUBB ANKDD1A ARID3B SFMBT2 TANC2 WHRN RPS6KA3 PCLAF MKI67 MMP25 ASTN2 RPS2 ARHGAP26
Column: 41467_2026_76101_MOESM4_ESM.xlsx-signatures-Unnamed_37

Genes (67): KRT86 CD2 GALNT2 ID2 ENTPD1 LAYN AKAP5 SAMSN1 CCL20 CCL3 STX7 JAML CKLF IFNG ACTB ITGAE ZNF683 HOPX GOLIM4 CD3G ANKS1B ADAM19 GZMB NBL1 CHN1 SPRY1 CD3D MTHFSD BCR SRGAP3 HAVCR2 TPI1 SH3BGRL3 RORA HIBCH ALOX5AP GADD45G IVNS1ABP CTLA4 CTSD KLRB1 ABCB1 PHLDA1 CXCL13 ITGA1 KLRD1 KLRC1 LSP1 HSPB1 GNLY S100A4 ANKRD28 CD7 PAG1 PABPC1 GAPDH DAPK2 RGS2 PRELID1 TNFRSF18 CD52 RBPJ CD63 CAPG ACP5 CLNK LRRN3
Column: 41467_2026_76101_MOESM4_ESM.xlsx-signatures-Unnamed_38

Genes (169): FGFR2 RPS17 HIC1 SLC7A5 AGRN TP53INP1 AASS GFI1 TBC1D4 MYO1B SLC22A17 ILDR2 IFNG GLCCI1 HYKK CA10 ANKRD55 ST6GALNAC3 NPTXR TNIP3 PHLDB1 IL23R SHISA2 NOTUM NAB1 NPAS2 CSF1 TMEM200A BARX2 MAN2A1 C17orf107 CDHR1 CD84 ALDH1L2 TIMP2 HTRA1 CXCR6 DBH GJB6 GFOD1 GPRASP1 COL18A1 CXCR5 GAS6 TP53I11 CCL4L1 CLNK ALDH3A1 SIRPG B3GAT1 ADGRG6 GBGT1 TIGIT CALY SMIM43 TTYH3 ATP9A RYR1 SPEG SRGAP3 TMEM108 JAG2 DOCK6 NINL TRPS1 MTUS1 DUSP6 KSR2 SLC7A8 TRPM2 SMAD1 ITGA1 TNXB F2RL1 ST8SIA1 PLAG1 WNK2 CILP2 CH25H ICA1 TOX ZCCHC12 CD200 TSPAN33 LHFPL4 IL2 SPTBN4 ADAMTSL2 MCHR1 FAM174B EPGN IRF4 BMF CDK5R1 PHEX METTL8 PLXDC1 PDCD1 SGPP2 KCNK1 DKK3 TTC24 IKZF3 TNFSF8 GDF10 SH3RF3 FLT4 LMTK1 IGSF11 IL17F KIAA1671 EDAR KCNK5 SH3TC1 TOX2 IL10 CXCL13 GLIS3 GDF7 NKX3-1 GCNT4 SLC16A9 SDK1 DAB2IP CCR9 RGS1 SMAD6 ZNF135 AFF3 SLC9A9 COL27A1 EVC OBSCN RAB15 GASK1A EGR1 RTP5 KCNQ3 TGFBI SCGB3A1 SPRY1 HASPIN TAFA2 ID3 NLRP6 DLL1 ANKRD35 DCBLD1 RASL11A DBNDD1 NEK10 EMID1 S100Z IRS1 MAP7 IL6ST H3C10 CRTAM SLC22A31 PLIN5 GRAPL IL21 MMRN1 ASB2 ABCB11 EVC2 TRIO DTHD1 SARDH
Column: 41467_2026_76101_MOESM4_ESM.xlsx-signatures-Unnamed_39

Genes (107): FANCI DYNC2I2 ATAD2 PCNA RBMX LIG1 KIF11 RRM1 CENPW CEP152 H1-5 GINS2 COX8A EZH2 CALM3 ORC6 H2AZ1 NONO HMGB2 ZNF207 HMGN2 DEK CENPM GGH RFC3 H2AC20 RPS27L C21orf58 SET SMC2 H2AC17 DNMT1 NDUFB1 CLSPN PCLAF PRP4K CDCA7 H1-3 ZWINT ARL6IP1 TACC3 MCM2 CALM2 H3-3A TUBA1B CRIP1 DNAJC9 BAZ1B RAN HMGB3 CCDC34 POLA1 PET100 CBX3 NUSAP1 CKS2 H2AZ2 DONSON TUBB SMC4 SIVA1 DTYMK NUCKS1 GMNN IFI16 H1-2 CDT1 MT2A UBE2T RPA3 ASPM ASF1B TK1 NCAPG2 HELLS PRR11 CKS1B ARHGAP11B PSMC3IP KIF20B SNRPD1 MCM4 H2AC14 CENPE CENPU HMGB1 ANP32B UQCRQ PTMA MAD2L1 ANP32E CENPF TOP2A PPDPF DUT SMC1A ACAT2 METAP2 TPI1 RANBP1 HNRNPAB MCM7 MKI67 PPIA H4C3 STMN1 PRC1
Column: 41467_2026_76101_MOESM4_ESM.xlsx-signatures-Unnamed_40

Genes (22): ALOX5AP RBPJ CD7 CTLA4 ETS1 DUSP4 SAMSN1 ICOS JAML PRDM1 CHN1 ID2 PHLDA1 RGS1 HAVCR2 PAG1 AFAP1L2 IFNG AGFG1 ITM2A CREM STAT3
Column: 41467_2026_76101_MOESM4_ESM.xlsx-signatures-Unnamed_41

Genes (22): TNFAIP3 ANKRD28 CLU MYADM PTGER4 HOPX CD69 PERP RORA EML4 KLRC1 TSC22D3 EMB VIM PNRC1 ANXA1 BTG1 ODF2L NFKBIA KLF6 RGCC ZFP36L2
Column: 41467_2026_76101_MOESM4_ESM.xlsx-signatures-Unnamed_44

Genes (20): S100A6 S100A4 GAPDH CFL1 CD52 KLRB1 MYL6 CRIP1 ACTB ACTG1 VIM COTL1 LGALS1 PFN1 SH3BGRL3 ALOX5AP S100A11 CD99 RGS1 S100A10
Column: 41467_2026_76101_MOESM4_ESM.xlsx-signatures-Unnamed_45

Genes (271): LRIG1 TXK STK38 IQGAP2 ACVR1 PIK3C3 KIF2A SMS CAST PLEKHA1 GPHN CYLD ITGB1 GLS OTULINL LEMD3 ADK UTRN KLHL2 HDAC9 UST MPHOSPH8 MBNL1 PRKCB C12orf42 UBL3 IL21R RORA FOXO1 NF1 P2RY10 NLRP1 ZNF831 KLF2 MARCHF3 NABP1 FOXP1 AIG1 FNDC3A WDR7 NEK7 LDLRAD4 HSPA12A ENTPD1 TAGLN2 S100A10 ZEB1 BACH1 INPP5D SORL1 SGPP1 ZNRF2 SLFN12L ARB2A RTKN2 MAML2 PIP4K2A FOXN3 ADAM10 GCC2 SESN1 USP34 HECW2 LRRC8C DUSP16 ITK ATXN7L1 DPYD POU2F2 PACS1 MED15 PHF3 SKAP1 FBXW7 PATL2 BCAS3 APOLD1 RFTN1 BICRAL PELI1 DGLUCY CLNK SAMSN1 PTPN4 PHKB PLCL1 GRIK1 TMEM131L ARHGEF3 RBMS3 STAM CREB3L2 PCNX1 VPS13C PIK3R1 SKAP2 PARP15 SLC4A7 HAPLN3 CDC14A TLR5 IKZF4 ARID4B CNOT6L TMEM63A CARD16 CASK RCSD1 ATP2B1 PAM FOXP3 ABCD2 MPRIP SLC12A6 CREBRF GBP5 SERPINB9 IMMP2L TTN STAMBPL1 SUSD4 CFLAR FTO SLC14A1 BTN3A2 PARP14 AAK1 ZNF292 IL18R1 CHST11 CD27 S100A4 SLFN5 PICALM INPP5F TNIK BCL2 SELL UTY SP100 DGKH ENOX2 DTNB ABCC1 CDK14 SPIDR SRPK2 TPP2 ETS1 PIK3R5 RASA2 SESN3 TIGIT SGTB FCRL3 MAL PCED1B SWAP70 RCAN3 PLCG2 TOX PREX1 IKZF2 ATF7IP ARID5B PTPRJ LYST ZCCHC7 RFX3 TMEM245 SMCHD1 MAP3K1 PGM2L1 ICA1 CCDC7 ATXN1 ASXL2 PDE8A F5 SMYD3 IL10RA GCNT4 GPR174 SNX9 TPR PYHIN1 AFF1 ITGA4 ARHGAP25 TAB2 CD44 GPR155 LEF1 CLDND1 VAV3 PCCA TXNIP ARHGAP15 CASP8 LRRC8D RGS1 RFX7 NIBAN1 RASA1 SLC39A10 DENND4A DNAH8 SGPP2 AUH CBLB MAP3K5 VPS54 PALM2AKAP2 SHMT2 AHR TSPAN5 STK4 THEM4 CCDC91 BIRC3 OPRM1 NFAT5 SMAD3 TIAM1 GLCCI1 CCDC141 PDE4B TAFA2 BMERB1 SYNE2 CNKSR2 RAP1GDS1 AHNAK TRAF1 NSD3 USP15 FNDC3B SLCO3A1 ODF2L CD247 FIRRM UXS1 MDFIC STX7 MARF1 EPB41 MT-ND2 SAMHD1 HS3ST3B1 MLLT3 NFKBIZ NCALD SMAP2 IL2RA MON2 ANKRD12 MT-ND1 PDE3B BTBD9 PUM1 FYN TPK1 TSC22D3 TRIM22 RPS6KA5 CD96 CNST PDK1 CHN1 HACD1 IPCEF1
Column: 41467_2026_76101_MOESM4_ESM.xlsx-signatures-Unnamed_46

Genes (174): SNX6 PTPRC TOX2 NDUFB2 TMSB4X COX6C DCBLD1 RPS29 FYB1 IKZF3 MYO5A TCF7 CDK5R1 LCK THADA GYPC ARHGAP10 PVALB DCP2 SPCS2 GFOD1 ETFB COX6B1 CD4 PGLS PET100 PFN1 ITPKB CHI3L2 ZNF827 ATP5ME ATP5MF COTL1 IL32 LIMS1 NHERF1 PASK PHACTR2 CD2 HLA-A MXD4 SELENOW SLC25A5 PPP2R5C PYHIN1 TRIM8 ABHD17A GLCCI1 P2RX5 SMCO4 SH2D1A CARHSP1 LIMD2 ATP5MG SCGB3A1 UBL5 CSK ARPC1B ICA1 CTSA CCDC167 ATP5MK NDUFB1 STK17A WDR83OS ACTG1 PAWR GAPDH ROMO1 TRAPPC1 TRPS1 MYL6 GNAI2 H1-10 CMTM8 LAT H2AZ1 TMCO1 PTPN2 DYNLL1 PTPN13 SH3KBP1 RPL37 TMA7 CXCR5 ITM2A EVI2B EXT1 COX7C CPM RNASET2 PDCD1 DEK TOX SPCS1 HMGN1 PARP1 ST8SIA1 LIMS2 PRDX2 SLC9A9 ATP5IF1 GNG5 HLA-C ELOB STOM PDE4D CXCL13 CCDC50 ACTB YPEL3 RAC2 TIGIT PIP4P2 AIM2 RPS28 AKAP13 TMEM123 YWHAH JPT1 PPP1CC MALT1 KIAA0319L ADSL HMGB1 IFITM1 STK39 RPLP1 SERF2 ID3 KIAA1671 HMGA1 LPP RESF1 IL6R ZNRF1 BCL6 SPINT2 IL16 DBI DHRS7 COA1 IGFBP4 HINT1 CD40LG AFF3 UQCR11 SAT1 TBC1D4 MAN2A1 ATP5F1E FXYD5 TMEM258 ITGAL MTUS1 CD84 UQCR10 NDUFA1 ASAP1 IFI16 ICOS CORO1B NAP1L4 LIMA1 ALOX5AP NDUFA3 CDK2AP2 CTSB PCNX2 EEF1D CD52 MAF TRIB2 BBLN
Column: 41467_2026_76101_MOESM4_ESM.xlsx-signatures-Unnamed_47

Genes (122): GIMAP4 PRMT2 RPL19 RPL18A RPLP0 RPS24 RPS11 RPS21 RPL23A RPL35 S1PR1 RPL35A RPS20 RPS28 RPL22 RPSA RPL14 EIF2S3 RPS16 RPL36 MYC EEF1G SH3YL1 RPS5 RPL31 RPL36A LDLRAP1 ACTN1 TPT1 AIF1 NOSIP RPL8 NPM1 RPL17 RPL26 UBA52 RPS6 RPL11 RPL24 RPL21 PABPC1 TMIGD2 RPL13 RPL29 RPL32 RPL3 RPL7A GIMAP1 RPS25 RPS15A RPS7 RPL39 RPL6 RPL4 TXK RPL23 RPL10 RPL30 GIMAP7 RACK1 RPL5 RPL13A RPL15 RPL10A RPL12 RPS9 RPS15 EEF1D TSHZ2 RPS23 ABLIM1 RPS17 RPL9 NUCB2 CCR7 SLC40A1 EEF1B2 RPL27 RPS8 RPS10 TCF7 EEF1A1 PFDN5 RPS14 ATM NOP53 RPS27 C1orf56 RPL37 RPS19 RPL27A RSL1D1 NACA EIF3L EIF3E RPS13 RPS18 RPS27A RPL37A RPS29 TOMM7 FAU RPS4X C1orf162 RPL38 RPLP2 RPL34 RPS12 PLAC8 CD48 RPS3 TRABD2A LDHB RPS3A UXT FHIT RIPOR2 LEF1 RPL41 RPL18 RPS2 RPL7
Column: 41467_2026_76101_MOESM4_ESM.xlsx-signatures-Unnamed_48

Genes (82): RPL18A SPRY1 RPLP2 NOP53 NAP1L1 RPL39 SESN3 RPL3 RPL37 RPS21 RPL11 CEACAM4 RPL21 PTGER2 EEF1B2 RPL38 RPS27 RPS12 RPL9 RPL23A RPS27A RPS14 RPL10A RPS17 RPL12 RPS3 SELL RPL7 RPS29 RPL27A RPL26 RPL34 RPL41 RPS2 RPS18 RPS8 RPS9 CCR7 RTKN2 SH3YL1 RPL8 RPL19 GCNT4 RPL37A RPS16 PABPC1 FOXP1 RPS23 NR4A2 RPS5 RPS15A RPL10 RPL22 TXK RPL14 RPL35A RPL13 RPL36A MYC RPS20 RPL31 RPL36 RPL35 RPL5 RPS4X MAL RPL4 RPS25 LEF1 RPS15 RPS10 C12orf57 RPS28 RPL13A RPS13 EIF3E RPS6 RPS4Y1 RPL30 RPL32 RPL17 RPS3A
Column: 41467_2026_76101_MOESM4_ESM.xlsx-signatures-Unnamed_49

Paper: PMC13586225 (part 4 of 11)
